Source: Rummagene, which extracts columns of genes from supplementary tables. Genes are given as human symbols even where the study used another organism, and not in the table's order.

Genes (25): ADARB2 AGR3 CDH15 CST2 DDX55 DEGS2 DPEP1 DUSP8 FAM222A LAGE3 LHX6 LSG1 MATN3 NOS3 OTOGL PDE1A PGM2L1 RAPH1 SCN2A SLC38A11 SOX14 ST8SIA5 STRIT1 TCF23 UBL4A
Column: JCMM-27-1947-s003.xlsx-Sheet1-Supplementary_Table2_Expression_differences_of_selected_26_genes_in_different_groups
Caption: genes, 18 genes showed significant expression differences between the M_PC and PC groups (Table **S2**)  Table S2  Click here for additional data file

Genes (1610): A1BG A3GALT2 ABCA10 ABCA13 ABCA5 ABCA7 ABCG2 ABHD15 ABHD16A ABLIM2 ABTB1 ACAD11 ACAD9 ACCSL ACP3 ACSM2B ACSM4 ACSS1 ACTN1 ACTR5 ACVR1B ADAM8 ADAMTS13 ADAMTS14 ADAMTS16 ADAMTSL1 ADGB ADGRB2 ADGRB3 ADGRV1 ADH4 ADM5 ADPRHL1 AFF3 AGAP4 AGAP5 AGL AGRN AGT AHCYL2 AHNAK2 AK7 AKAP13 AKAP6 AKAP9 AKNA AKR1A1 AKT1S1 ALDH1L1 ALDH1L2 ALDH8A1 ALG2 ALK ALKBH8 AMBN AMER3 AMIGO2 AMPD3 AMY1B ANGPTL5 ANGPTL8 ANKLE2 ANKRD12 ANKRD13D ANKRD24 ANKRD35 ANKS6 ANKZF1 ANO2 ANPEP AOX1 AP4B1 APC APC2 APH1A APOB APOBEC3F AQP1 AQP12B AQP5 AQP7 ARC ARFGAP2 ARHGAP31 ARHGAP33 ARHGAP42 ARHGAP45 ARHGEF18 ARHGEF19 ARHGEF37 ARHGEF40 ARID1A ARID4A ARL14 ARL6IP4 ARMC3 ARMC5 ARMC6 ARVCF ASAP3 ASB10 ASB14 ASB16 ASCC3 ASCL3 ASIC5 ASMTL ASTN1 ASXL1 ATE1 ATIC ATM ATP10B ATP13A3 ATP13A5 ATP2B4 ATP4A ATP7B ATP8A1 ATP8B4 AUH AUP1 AURKAIP1 AVPI1 AXL B3GNT4 BACH1 BAHCC1 BAIAP3 BAMBI BBS9 BCAS3 BEAN1 BICDL2 BICRA BIRC6 BLTP1 BLVRA BMP4 BMP8B BPI BRCA2 BRD3 BRD7 BRINP3 BSDC1 BSG BSND BTBD6 BTRC C10orf67 C11orf65 C11orf68 C17orf107 C1RL C1S C1orf210 C21orf58 C21orf91 C22orf31 C2CD3 C2orf78 C3orf52 C7 C8orf58 C9 CABIN1 CACNA2D3 CACNA2D4 CACNB3 CADPS CALCOCO1 CALD1 CAMTA1 CAND2 CARD10 CARD8 CARNS1 CAST CC2D2A CC2D2B CCDC125 CCDC13 CCDC136 CCDC150 CCDC154 CCDC169 CCDC171 CCDC185 CCDC62 CCDC83 CCK CCM2 CCN6 CCR5 CCZ1 CD101 CD163 CD207 CD2BP2 CD300LF CD34 CD36 CD37 CDAN1 CDH1 CDH11 CDH2 CDH23 CDH7 CDHR3 CDHR5 CDK10 CDK11A CDK18 CDK3 CDK5RAP2 CDKL2 CEACAM1 CEACAM20 CELA3A CENPF CENPM CENPT CEP112 CEP170B CEP192 CEP290 CEP350 CEP70 CEP78 CES5A CFAP210 CFAP410 CFAP54 CFAP73 CFAP77 CFAP91 CFAP95 CFB CFH CFHR3 CFTR CHD8 CHIT1 CHRNB1 CHST9 CIITA CILP2 CKAP5 CLASRP CLCN6 CLEC18A CLHC1 CLIP4 CLPS CLSTN1 CLTB CLTC CLTCL1 CLUH CMKLR2 CMPK1 CNBD2 CNGB1 CNOT12 CNTN5 CNTNAP4 CNTROB COG1 COG4 COL10A1 COL11A1 COL11A2 COL20A1 COL22A1 COL27A1 COL28A1 COL4A4 COL5A1 COL5A2 COL6A2 COL6A3 COL6A6 COL7A1 COMMD9 COPG1 COQ3 CORIN CORO1C CPD CPM CPNE5 CPNE6 CPOX CPSF1 CPT1A CRACD CRAT CREBBP CRELD2 CRHBP CRISPLD2 CROCC CRYBB1 CSF3R CST11 CTNNA3 CTTN CTU2 CUBN CUL7 CUTC CWC22 CWF19L1 CYB5D2 CYFIP2 CYLD CYP21A2 CYP2C19 CYP2J2 CYP2R1 CYP3A5 CYP4F12 CYP8B1 CYS1 CYSLTR2 D2HGDH DAAM2 DACT2 DAND5 DAO DAPK2 DAXX DAZAP1 DAZAP2 DBI DCAF4 DCAF4L1 DCAF4L2 DCBLD1 DCC DCHS2 DCST1 DDX49 DENND2B DENND3 DENND4A DGKG DHCR7 DHX34 DHX35 DHX37 DIPK2B DKK3 DKKL1 DLAT DLL1 DLL3 DLX3 DMBT1 DMGDH DMPK DMXL2 DNAAF11 DNAAF5 DNAH1 DNAH10 DNAH11 DNAH12 DNAH14 DNAH2 DNAH3 DNAH5 DNAH7 DNAH8 DNAI2 DNAJB8 DNASE1L2 DNHD1 DNM2 DNM3 DNMT1 DPF3 DPH1 DPYD DRC1 DRC4 DRD1 DRGX DSCAM DST DTNA DTNB DTX4 DUOX1 DUOX2 DVL1 DYNC2H1 DYRK1A DYRK4 DZIP1 EBI3 ECEL1 ECHDC3 ECPAS ECRG4 EFEMP1 EFEMP2 EFHD1 EFNA2 EFNA3 EFNA4 EGFLAM EIF2AK3 EIF2B4 ELAC2 ELN ELOVL7 ELP3 EMC10 EMSY ENC1 ENPP6 ENTPD1 ENTPD7 ENTREP2 ENTREP3 EP400 EPHA6 EPHA8 EPS8 ERAP1 ERBB2 ERICH3 ERV3-1 ERVW-1 ESPN ESRP2 ESYT1 ETAA1 ETV4 EVI5 EVL EVPL EXD3 EXOC3L4 EXOC7 EXT2 EXTL1 EYA1 EYA2 FAH FAM131B FAM131C FAM13A FAM149B1 FAM178B FAM184B FAM193A FAM20C FAM222A FAM241A FAM3B FAM43B FAM81B FANCD2 FAR2 FARS2 FAT1 FAT3 FBF1 FBLN5 FBN3 FBXL19 FBXL6 FBXO44 FBXW10B FCAMR FCAR FCGBP FCGR3A FCRL6 FDXR FER1L6 FFAR3 FGD2 FGF20 FHDC1 FHL3 FIBCD1 FIBIN FICD FITM2 FLG FLG2 FLNB FMOD FN1 FNDC1 FOCAD FOLR3 FOXA1 FOXD4 FOXD4L1 FOXK2 FOXRED2 FRMD8 FSIP2 FTHL17 FUBP3 FUOM FUT2 FUZ FYB2 FYCO1 FZD10 GAB2 GABRA6 GALC GALK1 GARIN3 GARIN5B GARNL3 GASK1B GBGT1 GBP1 GBP5 GCFC2 GCN1 GDF9 GEN1 GGA3 GIGYF2 GINS4 GIPR GJA4 GJB4 GJD3 GJE1 GK2 GLG1 GLI1 GLIPR1L2 GOLGA1 GOLGA6D GOLGA6L2 GOLGA6L6 GOPC GOSR1 GOT1 GP2 GPAT2 GPATCH1 GPHB5 GPM6A GPR158 GPR3 GPRC5A GPRC5B GPRC6A GPSM1 GPX5 GRB14 GRID2 GRIN2A GRIN3B GRM1 GRM6 GRM8 GSE1 GTF2H4 GUCA2A GUCY2D GUF1 GZMK H1-4 H3C1 HACL2 HADH HADHA HAGHL HAPLN3 HDHD3 HEATR4 HEATR9 HECW1 HELB HELQ HERC1 HEXD HGD HIC2 HIPK4 HIRIP3 HIVEP2 HIVEP3 HKDC1 HLA-A HLA-DQA1 HLA-DQB1 HLA-DRB1 HLA-DRB5 HLTF HOATZ HOMER3 HPR HPS4 HR HRH1 HS3ST3A1 HSF5 HSPG2 HTR2B HTR3C HYAL4 IBTK ICAM2 IDO1 IER5L IFIH1 IFNAR2 IFT122 IFT54 IGFBP4 IGFN1 IGHMBP2 IGSF22 IGSF8 IGSF9B IKZF4 IL10RA IL16 IL17RA IL17RC IL18RAP IL34 IL37 IL4I1 ILDR1 ILF3 IMMT INCENP INF2 INSC INSM1 INSRR INTU IPO4 IPO9 IQGAP2 IRS1 ITGA2B ITGA5 ITGA9 ITGB3 ITGB5 ITGB6 ITIH1 ITPR1 ITPR3 ITPRIPL1 IVD JADE2 JAK2 JARID2 JMJD1C JPT1 KAT2B KAT6B KCNAB2 KCNB1 KCNH4 KCNH6 KCNJ12 KCNJ13 KCTD18 KCTD19 KDM4C KDM5D KDM6A KEL KIAA1614 KIAA2012 KIF13B KIF16B KIF17 KIF20A KIF23 KIF2B KIR2DL1 KISS1 KLF11 KLHL28 KLHL30 KLHL9 KLLN KLRF2 KMT2C KNSTRN KNTC1 KPNA2 KPNA7 KRABD3 KRR1 KRT33B KRT35 KRT36 KRT72 KRT76 KRT9 KRTAP1-3 KRTAP1-5 KRTAP10-6 KRTAP4-7 KRTAP4-8 KRTAP9-3 KYNU LAMA1 LAMA2 LAMA3 LAMA4 LAMA5 LAMB4 LAMC1 LANCL3 LAT LATS1 LAX1 LCA5 LCE1D LCN10 LCOR LDHAL6A LDHB LDLRAD3 LGR5 LHX2 LIG1 LLGL1 LLGL2 LMCD1 LMO7 LMX1A LOXHD1 LPIN3 LRBA LRGUK LRP1 LRP10 LRP8 LRRC15 LRRC23 LRRC32 LRRC8C LRRFIP2 LRRN4 LRTOMT LSS LTB4R2 LTBP4 LYSMD1 MACF1 MADD MAGEF1 MAGI2 MALRD1 MAN2A2 MANEA MANEAL MAP3K10 MAP3K21 MAP3K5 MAP3K6 MAP3K9 MAP4K1 MAP4K5 MAP6 MAPK12 MARK1 MASP2 MAST3 MATN1 MC1R MCEMP1 MCM2 MCOLN2 MEA1 MEAK7 MED13 MED25 MED26 MED30 MEDAG MEGF8 METAP1 METTL13 METTL21A METTL5 MGA MGARP MGAT1 MGAT4A MICAL2 MICB MIDEAS MKI67 MKX MLIP MMP14 MMP9 MN1 MND1 MNDA MOGAT1 MOK MON2 MPP2 MPRIP MR1 MRC2 MRGPRX3 MROH1 MRPL38 MS4A12 MSANTD1 MSH6 MSS51 MST1 MSTN MT1B MTCL1 MTHFD1L MTHFD2 MTHFR MTMR14 MTMR3 MTMR6 MTPAP MTSS2 MUC12 MUC4 MUC6 MXRA8 MYADML2 MYBBP1A MYBPC1 MYBPC3 MYH1 MYH15 MYH8 MYO3A MYO3B MYO7B MYOC MYOM3 MYOT MYOZ2 NAALADL1 NAGA NAPSA NBAS NBEAL1 NBPF14 NCBP1 NCF1 NCLN NCOA1 NCOR1 NCOR2 NDST4 NDUFS1 NDUFV3 NEB NEDD4 NEK1 NES NET1 NEU4 NFATC1 NFIB NFKB1 NFKBIB NGB NHSL1 NHSL3 NIBAN2 NID2 NISCH NKAIN4 NKTR NLRP14 NMBR NMUR1 NOD2 NOL10 NOL11 NOL9 NOTCH3 NOTO NOX4 NPBWR2 NPC1 NPEPL1 NPFFR1 NPHP3 NPIPA1 NPIPB11 NPIPB15 NPL NPSR1 NR1D2 NR2C1 NRAP NRDE2 NRG1 NRP2 NRXN3 NTN4 NUDT7 NUP210 NUP214 NUTM2B NVL OAS2 OASL OBSL1 ODAD2 ODAM OGDHL OLFML2A ONECUT2 OPLAH OPN3 OPRM1 OR10A7 OR10H4 OR10P1 OR10Q1 OR14C36 OR1G1 OR1K1 OR1L3 OR2A12 OR2AE1 OR2K2 OR2T2 OR3A2 OR4D10 OR4D5 OR4K15 OR4P4 OR4S1 OR4X2 OR51B6 OR51D1 OR51E2 OR51G1 OR51Q1 OR52J3 OR52K1 OR52N4 OR56A5 OR56B4 OR5A1 OR5AU1 OR5D14 OR5K2 OR5M8 OR6B3 OR6F1 OR6J1 OR8A1 OR8H1 OR8S1 OR9G1 OR9I1 ORC4 OSBPL10 OSR2 OTOF OTOG OTOGL OVOL2 PACS1 PACSIN1 PACSIN3 PADI1 PADI2 PAK1IP1 PALB2 PALD1 PALM2AKAP2 PAM PANX3 PAPLN PAPPA PARP11 PARPBP PAX7 PBOV1 PCDH11X PCDH15 PCDHA13 PCDHA2 PCDHA9 PCDHB11 PCDHB8 PCDHGB1 PCLO PCNT PCP2 PCSK1 PCSK4 PCSK5 PCSK9 PDCD2 PDE6C PDE6G PDGFRB PDK2 PDLIM1 PDLIM5 PDZD4 PDZK1IP1 PEAK3 PELI2 PELP1 PERM1 PES1 PEX1 PGCKA1 PGLS PGRMC1 PHACTR1 PHACTR4 PHEX PHLDB1 PHLPP1 PHRF1 PI16 PIBF1 PIEZO1 PIGA PIGO PIK3R4 PITRM1 PIWIL2 PIWIL3 PKD1L3 PKHD1L1 PKMYT1 PKP1 PKP3 PKP4 PLA2G2C PLCB2 PLEC PLEKHA6 PLEKHD1 PLEKHG2 PLEKHG5 PLEKHH3 PLG PLGRKT PLIN2 PLIN4 PLPP2 PLPPR4 PLXNA1 PLXNA3 PLXNB3 PMEL PODXL2 POLK POLM POLR2D POMGNT1 PON3 POTEF POTEI PPL PPP1R12C PPP1R13B PPP1R13L PPP1R16A PPP1R3A PPP1R3G PPP2R3A PPP6R1 PPRC1 PRAG1 PRAMEF1 PRAMEF10 PRAMEF25 PRDM13 PRDM2 PRDM6 PREPL PRICKLE4 PRKCZ PRKDC PROCR PROSER2 PRPF3 PRR23A PRR23D1 PRRC2A PRSS12 PRSS27 PRSS38 PRX PSD3 PSD4 PSMB11 PSMB9 PSMC3IP PSMD9 PSRC1 PTCH2 PTCHD3 PTGIS PTGS1 PTPN13 PTPN14 PTPN3 PTPN4 PTPN6 PTPRA PTPRR PXN PYGL PYGO2 PZP QARS1 QRFPR QSOX2 R3HDM1 RAB6B RABGAP1L RAD50 RAD9A RADIL RAG2 RAI1 RAI14 RALGAPA2 RALGDS RAP1GAP RAPGEF5 RASGRP2 RASL11B RAVER2 RAX RBBP8 RBFA RBM15 RBM20 REEP4 REPS1 RETREG1 RFC5 RFPL1 RFTN2 RFX7 RGPD1 RGPD4 RGS10 RGS17 RGS21 RHBDF1 RHOT2 RIOK2 RLF RNF111 RNF123 RNF149 RNF150 RNF17 RNF183 RNF186 RNF212 RNF213 RNF224 RNF26 RNF31 RNF40 RNMT ROBO4 ROS1 RPGRIP1L RPH3A RPL22L1 RPL3L RPSA2 RSAD1 RSL1D1 RSPO4 RSRP1 RTEL1 RTKN RTL9 RUNDC3B RUSF1 RYR1 RYR3 S100A16 SACK1A SAFB SAMD15 SAMD3 SAMD9 SAP25 SARS2 SAXO2 SBF2 SCAF1 SCAF11 SCAP SCAPER SCARF1 SCG2 SCIN SCLY SCN9A SCNN1D SCRIB SCRN3 SDCCAG8 SDE2 SDF2L1 SDK1 SEC14L3 SEC31B SEL1L2 SEMA4B SEPTIN2 SEPTIN9 SERINC4 SERPINA6 SERPINB13 SERPING1 SERPINH1 SERTAD2 SEZ6L SGCA SGO2 SGSH SH2D2A SH2D3A SH2D4A SH3TC1 SHANK2 SHB SHCBP1L SHKBP1 SHLD2 SHROOM2 SIGLEC1 SIM2 SIPA1 SIRT2 SIX1 SKA3 SKIC3 SLC12A3 SLC13A1 SLC15A5 SLC16A11 SLC17A1 SLC17A3 SLC22A24 SLC23A2 SLC24A2 SLC25A13 SLC25A18 SLC25A34 SLC26A11 SLC26A9 SLC27A3 SLC28A1 SLC2A8 SLC30A5 SLC35F3 SLC35G1 SLC35G6 SLC37A1 SLC37A3 SLC38A2 SLC38A6 SLC44A3 SLC4A5 SLC5A11 SLC5A4 SLC5A5 SLC5A9 SLC6A18 SLC6A8 SLC9A4 SLCO3A1 SLF2 SLFN11 SLFN13 SLIT3 SLITRK3 SLITRK6 SLX4IP SMAD6 SMARCC2 SMC1B SMC2 SMG1 SMG7 SMG9 SMIM3 SMIM8 SMPD4 SNAP25 SNORC SNRNP200 SNRNP27 SNTG2 SNUPN SNX19 SNX29 SNX30 SORL1 SPAG1 SPAG6 SPATA16 SPATA20 SPATA31F1 SPATA6L SPATS1 SPDYE6 SPEF2 SPHK2 SPIRE2 SPMIP4 SPOP SPRY4 SPSB2 SPTA1 SPTBN5 SPZ1 SRA1 SRARP SREBF2 SREK1 SRGAP3 SRM SSC5D SSTR1 ST8SIA6 STAB1 STAB2 STAG2 STARD9 STAT2 STAU2 STEAP1B STK36 STN1 STOX2 STXBP5 SUGP1 SURF6 SYNE1 SYNPO SYT17 SYTL2 SZT2 TAAR2 TAAR6 TAB1 TACR1 TADA1 TARBP1 TAS1R2 TAS2R10 TAS2R13 TAS2R46 TAX1BP1 TBC1D10A TBC1D30 TCAF2 TCF3 TCIRG1 TCN2 TCP11L2 TDRD12 TDRD15 TEAD2 TECTB TEKT3 TEP1 TEX15 TEX44 TFR2 TGM1 TGM6 THADA THAP6 THBS2 THSD4 TKFC TLCD5 TLR1 TLR5 TLR6 TLX3 TM4SF4 TM6SF1 TM7SF2 TMBIM4 TMBIM6 TMC2 TMC5 TMCO6 TMEM108 TMEM131 TMEM131L TMEM132D TMEM139 TMEM150B TMEM171 TMEM184A TMEM198 TMEM266 TMEM43 TMEM63A TMEM79 TMEM81 TMEM82 TMEM87A TMPRSS5 TMTC2 TMTC4 TNC TNFRSF13B TNFRSF1B TNKS TNPO2 TNRC6B TNS1 TNS2 TOGARAM1 TOR1AIP1 TP53 TPO TRAM1 TRAPPC11 TRAPPC12 TRIM17 TRIM49B TRIM50 TRIM8 TRIO TRIOBP TRIR TRMO TRMT44 TROAP TRPC4AP TRPC7 TRPM1 TRPM5 TRPM7 TRPM8 TRPS1 TSC1 TSHZ1 TSHZ2 TSPAN16 TSSK1B TTC12 TTC28 TTC34 TTC6 TTLL5 TTLL6 TTN TTYH2 TUBA3D TUBA3E TUBA8 TULP2 TXNDC2 TYK2 UBE4A UBE4B UBOX5 UBR4 UBR5 UBTFL1 UBXN11 UBXN4 UCN3 UGT1A3 UGT2A3 UMODL1 UNC45B UNC93A UNKL UPB1 UQCRC1 USH2A USP17L17 USP43 USP54 USP6 USP9Y VARS1 VCAN VCX VIT VMP1 VPS13A VPS13C VPS13D VPS18 VPS29 VSTM2L VSX1 VWA3A VWDE VWF WDFY3 WDFY4 WDR33 WDR49 WDR55 WDR59 WDR72 WDR76 WDR81 WDR90 WFDC3 WIPI1 WNK3 WNT10A WNT4 WNT7A WRNIP1 XAF1 XPC XRCC3 XYLB YAE1 YEATS2 YIF1A YTHDC2 ZBTB10 ZBTB22 ZBTB48 ZC2HC1C ZC3H13 ZDHHC11B ZDHHC23 ZFAND4 ZFHX2 ZFHX3 ZFHX4 ZFP62 ZGPAT ZGRF1 ZMIZ2 ZMYM2 ZNF107 ZNF175 ZNF217 ZNF219 ZNF224 ZNF233 ZNF234 ZNF239 ZNF25 ZNF280A ZNF335 ZNF440 ZNF442 ZNF469 ZNF492 ZNF497 ZNF500 ZNF506 ZNF530 ZNF559 ZNF568 ZNF609 ZNF629 ZNF638 ZNF648 ZNF662 ZNF700 ZNF717 ZNF724 ZNF737 ZNF738 ZNF773 ZNF80 ZNF878 ZNF879 ZNF880 ZNF98 ZNF99 ZSCAN21 ZSCAN32 ZSWIM4 ZXDA
Column: JCMM-27-1947-s001.xlsx-Sheet1-Unnamed_23
Caption: silico prediction (Figure 1A). 1839 damaging mutations were identified within 1630 reference genes (Data **S1**)  Data S1  Click here for additional data file

Genes (102): ACSF2 ADAMTS9 ADARB2 ADRA2A AIF1L AKR1E2 APOBEC3B AQP3 ATAD5 ATP5F1A BMP8B BRICD5 CCDC141 CCL28 CCPG1 CEACAM20 COL9A3 COQ8A CYB5D2 DLGAP2 DNALI1 ELAPOR2 ELP2 EMB EPB41L3 F2RL1 F5 FAM171B GABRG3 GLI3 GOLM1 GREM2 GSTM1 HGSNAT HOXB3 HOXB8 HS6ST3 IRS1 ITGB8 KCNK1 KRT19 LIN7A MAP2K5 MAPK15 MATN3 MDFI MON1B MUC6 NEU1 NKX2-2 NPY OAS3 OSBPL5 P3H2 PCCB PGCKA1 PKHD1 PLEKHG3 PNMA1 PRELID2 PTGER3 PTP4A1 PTPRD PTPRR PTPRZ1 PWWP3B PXDC1 RAB27B RAG1 RASA4B RPL39L SCN2A SFN SI SLC16A11 SLC38A11 SLC4A4 SLC7A11 SLITRK4 SMAGP SMS SOX6 SP140L SPAG6 SPAG7 SPESP1 SPTSSB SRR SYCE1 TBC1D1 TGFB2 THAP1 TMEM87A TMPRSS11E TNC TRIB1 TSPAN1 UGT2B4 VPS13B VSNL1 ZNF100 ZP1
Column: JCMM-27-1947-s004.xlsx-M_PC_vs_PC-gene
Caption: package, with a total of 4005, 2925, and 102 yielded from each comparison (Data **S2**)  Data S2  Click here for additional data file

Genes (1396): AAMP ABCA12 ABCB8 ABCC4 ABCF1 ABCG8 ABHD10 ABHD2 ABITRAM ABRACL ABRAXAS2 ACAT1 ACBD5 ACER2 ACLY ACOT8 ACP6 ACSL1 ACSM1 ACSM3 ACTG1 ACTR3B ACTR6 ACVR2A ADAM15 ADAM9 ADARB1 ADCK2 ADCY10 ADHFE1 ADIPOR2 AEN AFTPH AGTR2 AHCY AHSP AIFM1 AKAP3 AKR1A1 ALDH6A1 ALG12 ALG2 ALG5 AMY2A AMZ1 AMZ2 ANKEF1 ANKH ANKMY1 ANKRD13C ANKRD30BL ANKRD46 ANKRD52 ANKRD63 ANO10 AP1M2 AP2S1 AP3D1 AP3M1 AP5M1 APEH APEX1 APTX ARF3 ARF5 ARFGEF3 ARHGAP32 ARHGAP36 ARHGDIA ARHGDIG ARHGEF16 ARHGEF37 ARHGEF5 ARL1 ARMC6 ARSG ASL ATF2 ATP13A2 ATP2C1 ATP5IF1 ATP5PF ATP6V0B ATP6V0E2 ATP6V1C1 ATP6V1D ATP6V1E2 ATP6V1G1 ATP7B ATP8A1 ATPSCKMT ATXN10 AZIN1 B4GALT3 BAD BAG3 BAMBI BANK1 BBS4 BCAT2 BCL2L1 BCOR BDH1 BEND3 BHLHA15 BICD1 BKGD BLOC1S5 BMPR1B BMS1 BNIP1 BOLA3 BPGM BPHL BPNT2 BRD2 BRI3BP BSDC1 BTBD9 BTF3L4 C10orf95 C14orf39 C1orf115 C1orf56 C2CD2L C2CD4D C2orf69 C2orf81 C3orf22 C5 C5orf63 C6orf120 C6orf136 C6orf52 C8orf34 C9orf153 CAAP1 CALR CALR3 CAMK2B CANX CAPN9 CARTPT CASTOR1 CBLC CBS CCDC148 CCDC149 CCDC160 CCDC177 CCDC196 CCDC22 CCDC39 CCDC47 CCDC50 CCDC6 CCNG1 CCNG2 CCSER1 CCT3 CCT4 CCT5 CCT6B CCT7 CCT8 CD151 CD2AP CD320 CDK12 CDK5 CDK5R2 CDK5RAP1 CDON CDR2L CDS1 CEBPA CEBPZ CENPS CEP15 CEP70 CERS1 CERS4 CFAP161 CFAP36 CFAP418 CFAP57 CFAP61 CFAP65 CFAP69 CFAP73 CFAP90 CHD8 CHID1 CHMP2A CHRNA1 CHRNG CHUK CILK1 CISD2 CKAP4 CLCN3 CLDN25 CLDN7 CLIC1 CLINT1 CLN8 CLPP CLPTM1L CLTA CLTC CLTRN CMAS CMTM6 CNIH1 CNKSR3 CNNM3 CNOT9 COBL COL26A1 COLEC11 COMMD5 COPA COPB2 COQ4 CORO2A COX15 COX6B1 COX6C COX7A2 COX7B2 CPLX1 CPNE3 CPNE4 CPO CPSF2 CPT2 CRPPA CRYBA4 CS CSNK1A1 CSNK1D CTNNA1 CTNND2 CTPS2 CTXN1 CUL4A CUX1 CXADR CXXC5 CYB561 CYB561D2 CYB5R1 CYC1 CYCS CYP7A1 DAD1 DBNDD1 DBR1 DCAF12 DCAF13 DCAF7 DCDC2C DDAH1 DDC DDOST DDX21 DECR1 DENND1A DERL1 DHFR DHPS DHRS7 DHTKD1 DHX32 DHX9 DIAPH1 DIO1 DIP2A DIRAS2 DMAC2L DNAAF11 DNAAF3 DNAAF6 DNAH5 DNAJB12 DNAJB14 DNAJB9 DNAJC10 DNAJC16 DNAJC21 DNAJC3 DNMT3B DOCK7 DOLK DOP1B DPAGT1 DPH6 DPP3 DRC7 DRICH1 DSC2 DSCC1 DSG2 DSN1 DSP DUSP16 DYNC2LI1 DZANK1 EBNA1BP2 ECI2 ECPAS ECT2L EDA EEF1AKMT1 EEF1AKMT2 EEF1E1 EEF2KMT EFNA3 EFNA4 EI24 EIF2A EIF2AK3 EIF2S3 EIF2S3B EIF3A EIF3D EIF3E EIF3J EIF4A3 EIF4B EIF4E EIF5A ELF5 ELOF1 ELOVL1 ELOVL5 ELOVL6 ELOVL7 EMC2 ENDOD1 ENOPH1 EP300 EPB41L4B EPB41L5 EPHA10 EPOP EPS15 ERGIC1 ERP44 ESCO1 ESRP1 ESRRG ETNK1 ETV2 EXOSC5 EYA2 EYS EZR F12 FAAH FABP12 FAIM FAM133A FAM149B1 FAM170A FAM174B FAM180A FAM199X FAM216B FAM227B FAM234A FAM237B FAM241B FAM3B FAM3C FAM47E FAM53C FAM78B FAM91A1 FARSA FASTKD1 FASTKD5 FBXO33 FBXO38 FBXW10 FBXW10B FBXW4 FEM1A FEM1C FGF22 FGFBP3 FH FKBP4 FLNB FLVCR1 FN3K FOLH1 FOXD4L6 FRAT2 FRG2 FSCN2 FTCDNL1 FUNDC1 FXR1 FYTTD1 FZD6 G3BP1 GABBR2 GABRB3 GADD45G GAK GALK2 GALNT3 GALNT7 GALNTL6 GALR3 GAREM1 GART GATB GBA2 GCDH GCLM GCNT1 GDE1 GDF15 GDI2 GFOD2 GFPT1 GGACT GHRHR GIGYF2 GJB1 GKAP1 GLE1 GLO1 GLP1R GLRA1 GLUD1 GLYATL1 GLYATL3 GNAQ GNE GNG13 GOLGA5 GOLGA6L9 GOLT1B GORASP2 GOT1 GP1BB GPANK1 GPD2 GPHRA GPHRB GPR107 GPR143 GPR160 GPT2 GRK4 GRK7 GRM1 GRPEL1 GRWD1 GSTCD GTF2H5 GTF3C1 GTPBP4 H1-2 H1-4 H1-5 H1-6 H2AC13 H2AC15 H2AC18 H2AC19 H2AC20 H2AC4 H2AC6 H2AZ2 H2BC12 H2BC13 H2BC15 H2BC4 H2BC5 H2BC6 H3-3A H3-4 H3C12 H4C14 H4C3 H4C4 H4C5 HACD3 HAND1 HDDC3 HDIP1 HEATR5A HEPACAM2 HEPHL1 HES7 HIBADH HINT1 HLTF HM13 HMGA1 HMGN2 HMOX2 HNRNPC HNRNPK HNRNPR HOMEZ HOOK1 HOXB13 HP1BP3 HPN HRAS HRK HSD17B1 HSD17B4 HSP90AB1 HSP90B1 HSPA1B HSPA9 HSPD1 HSPH1 HTR4 HYDIN HYKK IARS1 IDE IDI2 IFRD2 IFT88 IGBP1 IGSF5 IL20RA IMPA1 INSL4 INSR INTS12 INTS13 IPO13 IPO4 IPO7 IPPK IQCH ISCA2 ISOC2 ITGB5 ITPA JKAMP KASH5 KCNMB2 KCNN2 KDM4D KIF3A KIF3B KIFBP KISS1R KLC2 KLHDC3 KLHL27 KLHL32 KLHL35 KLHL7 KLHL8 KLK2 KMT2C KPNB1 KRAS KRT20 KSR2 L2HGDH L3MBTL1 LAMTOR2 LANCL1 LARGE2 LARP1 LARP1B LARP4B LARS1 LARS2 LCLAT1 LCTL LDHAL6A LEO1 LETMD1 LGALSL LIFR LIG3 LILRB5 LIN7C LIPH LMBR1 LOC102723382 LOC102724023 LOC102724334 LOC102725191 LOC105369669 LOC105379554 LONP1 LONP2 LONRF2 LPCAT3 LRATD2 LRBA LRFN2 LRIT3 LRP3 LRRC1 LRRC37A LRRC41 LRRC42 LRRC51 LRRC7 LRRC71 LRRC8E LRRC9 LRRN2 LTN1 LUC7L2 LYPLA1 LYPLAL1 LYRM7 MACO1 MADCAM1 MAGEA3 MAGT1 MANEAL MANF MANSC1 MAP3K19 MAPK6 MARCHF5 MARVELD2 MCFD2 MCM3AP MCUR1 MEA1 MEAF6 MECR MED1 MED10 MEOX2 MESP1 METAP1D METRN METTL15 MFAP3 MGAT5B MIEF1 MIEF2 MIGA1 MIPOL1 MISP3 MKRN1 MLF2 MLH1 MMP15 MMP26 MMUT MOAP1 MOB1B MORN4 MOV10L1 MPC2 MPND MRPL13 MRPL14 MRPL15 MRPL18 MRPL22 MRPL37 MRPL47 MRPL50 MRPL52 MRPS16 MRPS18B MRPS2 MRPS22 MRPS25 MRPS33 MRPS7 MRPS9 MSMO1 MTDH MTERF3 MTFR1 MTHFD2 MTMR12 MTMR4 MTX1 MYC MYDGF MYEF2 MYG1 MYL1 MYO5C MYO6 MYSM1 NAA11 NABP2 NACC1 NALF2 NAP1L1 NAXD NAXE NBDY NBPF20 NCDN NCOA2 NDST1 NDUFA10 NDUFA13 NDUFAF3 NDUFB5 NDUFB9 NDUFC2 NDUFS2 NDUFV2 NECAB3 NECTIN2 NECTIN3 NEDD4L NEXMIF NF2 NFKBIL1 NFYA NHERF1 NHP2 NIBAN2 NIFK NIP7 NIPSNAP1 NIPSNAP2 NIT2 NKAIN3 NKX3-1 NLE1 NLRP13 NME5 NOB1 NOL6 NOL7 NOLC1 NOM1 NPDC1 NPEPPS NPIPB2 NPM1 NR0B2 NRIP1 NSF NSMAF NSMCE2 NSUN2 NSUN3 NT5C2 NT5M NTAQ1 NUCB2 NUCLEOLIN NUDCD2 NUDT19 NUDT2 NUDT22 NUP93 NUTM2E NUTM2G NXPE2 OAZ3 OBP2A ODC1 ODF2 OLA1 OLIG1 OMA1 OOSP3 OPA1 OR13J1 OR51A7 OR51E2 OR51F1 OR51L1 OR51T1 OR52I2 OR52R1 OR6F1 OR8B2 OR8G5 ORMDL1 OSBP OSCP1 OSGIN2 OXSR1 P2RY4 P4HTM PABPC4 PACC1 PAFAH2 PAG1 PAIP2B PAK1IP1 PAK2 PANX3 PAQR4 PARD3B PARP1 PBLD PCDHA1 PCDHA6 PCDHAC1 PCSK6 PCYT1A PCYT2 PDCD10 PDCD6 PDCL3 PDE10A PDIA4 PDIK1L PDK1 PDLIM5 PDXDC1 PDZRN3 PEMT PERCC1 PERM1 PEX11B PEX12 PEX39 PEX5 PEX7 PFAS PFDN1 PFKFB4 PFN2 PGAM5 PGAP2 PGK1 PHACTR4 PHF10 PHF12 PHF20L1 PHOSPHO2 PIERCE2 PIGH PIGO PIGP PIGV PIGX PIK3CB PIP4K2C PITRM1 PIWIL3 PKNOX1 PLA2G1B PLD6 PLEKHH1 PLEKHS1 PLGRKT PLPP1 PLPPR2 PMF1 PNLIP PNMA6A PNO1 POLI POLR2K POT1 PPA2 PPEF1 PPIB PPIF PPIL1 PPM1E PPP1R11 PPP2R2C PPP3CA PPP4R2 PRAME PRDM10 PRDX1 PRDX4 PREPL PRKAA1 PRKAG1 PRKCH PRKDC PRMT5 PROB1 PROP1 PRR18 PRRC1 PRRT3 PRSS37 PRTG PRXL2A PSMB5 PSMD2 PSMD6 PSME3 PSPN PTDSS1 PTGES2 PTGES3L-AARSD1 PTGR2 PTPMT1 PTPN13 PTPRF PTPRT PTRH1 PUM3 PVALEF PYM1 PYROXD1 RAB18 RAB1A RAB1B RAB2A RAB3A RAB6C RABGGTB RABL2B RAD51B RALGAPA2 RAN RANBP9 RAP1GAP RAP1GAP2 RASEF RASSF8 RAX2 RB1CC1 RBKS RBM18 RBM47 RBMX RCC1 RCOR1 REEP6 REP15 RET RETREG1 RETREG2 REXO2 RFFL RFX6 RGP1 RGS9BP RGSL1 RHCE RIOX2 RIPK2 RIPK4 RLIM RMDN1 RNF13 RNF139 RNF149 RNF222 RNF223 RNF225 RNF41 RNF5 ROMO1 RORC RP1 RPAP2 RPE RPF1 RPGRIP1L RPL10A RPL12 RPL17 RPL22 RPL22L1 RPL3 RPL30 RPL31 RPL7 RPL7A RPP25L RPRML RPS14 RPS18 RPS28 RPS3A RPS6 RPS6KC1 RRN3 RRP7A RSL1D1 RSPH1 RUFY2 RUNDC1 RUVBL2 RYBP SAG SAMD15 SAP18 SAR1B SAYSD1 SCAF4 SCAF8 SCAMP4 SCAND1 SCAND3 SCARB2 SCCPDH SCD SCFD1 SCGB1D2 SCP2 SDF2 SDF2L1 SDHAF4 SDHC SDSL SEC14L5 SEC16A SEC23IP SEC24A SEC24C SECISBP2 SECISBP2L SELENOI SELENOS SEMG2 SENP6 SEPTIN5 SERBP1 SERF1A SERF2 SERP1 SERPINI1 SESN1 SET SFT2D1 SFXN1 SFXN4 SGMS1 SGPL1 SGTA SHISA6 SHISA8 SHLD2 SHQ1 SHROOM3 SIGMAR1 SIL1 SIRT5 SIX4 SLC10A5 SLC10A7 SLC17A5 SLC1A5 SLC22A31 SLC22A8 SLC23A2 SLC25A15 SLC25A16 SLC25A17 SLC25A25 SLC25A32 SLC25A38 SLC25A41 SLC25A6 SLC26A7 SLC27A4 SLC2A1 SLC2A10 SLC35A3 SLC35A4 SLC35D4 SLC35E1 SLC35E2B SLC35F1 SLC37A1 SLC38A10 SLC39A3 SLC39A7 SLC41A3 SLC44A4 SLC46A1 SLC49A4 SLC51A SLC61A1 SLC6A11 SLC6A3 SLC9A2 SMAP1 SMARCE1 SMCO4 SMG8 SMIM14 SMIM15 SMIM19 SMIM33 SMN2 SNCA SND1 SNRPD1 SNRPD2 SOAT1 SOWAHB SPATA13 SPATA24 SPATA31F1 SPATA4 SPCS2 SPDYE13 SPIDR SPINK7 SPINT1 SPINT2 SPMIP3 SPON2 SPRYD4 SPTY2D1 SQLE SREBF2 SRM SRSF8 SRXN1 SSB SSR1 SSR3 SSU72 ST18 STK3 STK32C STMP1 STOML2 STPG1 STRAP STRN4 STT3A STX19 STXBP2 SUCLG2 SUMF1 SUOX SURF4 SVIP SWSAP1 SYCE3 SYMPK SYNE4 SYNGR2 SYT5 TAB3 TAF12 TAF2 TALDO1 TANC1 TAT TATDN1 TATDN3 TAX1BP1 TBC1D14 TBC1D23 TBC1D5 TBC1D9B TBCCD1 TBL1XR1 TBX15 TCAF1 TCEA1 TCEA3 TCIM TCP1 TCTA TDRKH TDRP TECPR1 TEKTIP1 TENM1 TESC TGFBRAP1 THEM5 THEM6 THOC3 THSD7A THUMPD3 TIMM13 TIMM44 TKT TLCD1 TLCD4-RWDD3 TLE3 TM7SF2 TM9SF3 TMBIM6 TMC3 TMCO6 TMED3 TMED9 TMEM126A TMEM128 TMEM129 TMEM135 TMEM145 TMEM150C TMEM164 TMEM17 TMEM18 TMEM192 TMEM205 TMEM209 TMEM230 TMEM232 TMEM254 TMEM256 TMEM263 TMEM268 TMEM42 TMEM63B TMEM65 TMEM69 TMEM70 TMEM80 TMEM9 TMPRSS11F TOM1L1 TOMM40 TOMM70 TOR1A TOR2A TP53INP1 TP53RK TRA2B TRAF7 TRAM1 TRAM1L1 TRAPPC6A TRAPPC9 TRIM28 TRIM66 TRIM68 TRIQK TRUB1 TRUB2 TSGA10 TSLIG3A TSLIG3C TST TTC1 TTC14 TTC3 TTC38 TTC39A TTC9B TUBB TUBB8 TULP4 TUT7 TXNDC17 TXNDC5 TXNL4A TXNRD2 TYSND1 TYW2 UBA1 UBA2 UBE2D2 UBE2D3 UBE2D4 UBE2G1 UBE2V2 UBE2W UBE4B UBL4B UBOX5 UBQLN4 UBR3 UBR5 UBXN7 UBXN8 UCHL3 UEVLD UIMC1 ULK3 UMAD1 UNC13B UNC93A UNG UPF1 UPK3A UQCRB UQCRQ URI1 USP13 USP3 USP5 UTP15 UTP18 UTP23 UTRN VAMP7 VARS1 VAV2 VCP VDAC1 VDAC2 VIRMA VPS13A VPS26A VPS35 VPS54 VRTN VSTM2L WARS2 WASHC5 WASL WDR18 WDR31 WDR4 WDR87 WDR93 WDSUB1 WEE2 WIPF2 WNT11 WWP1 XBP1 XIAP XPO5 XRN1 XRRA1 XTBD1 YIPF1 YIPF2 YIPF3 YIPF5 YPEL1 YRDC YTHDC2 YTHDF3 YWHAZ YY2 ZBBX ZBTB21 ZCCHC2 ZCCHC7 ZCRB1 ZCWPW2 ZDHHC24 ZDHHC9 ZFAT ZFP3 ZFP30 ZFP64 ZFP69B ZFYVE27 ZHX1 ZKSCAN8 ZMAT2 ZMAT4 ZMPSTE24 ZNF217 ZNF227 ZNF24 ZNF277 ZNF30 ZNF322 ZNF337 ZNF385B ZNF385C ZNF398 ZNF417 ZNF441 ZNF490 ZNF491 ZNF514 ZNF549 ZNF550 ZNF552 ZNF566 ZNF573 ZNF593 ZNF595 ZNF622 ZNF654 ZNF680 ZNF771 ZNF776 ZNF778 ZNF782 ZNF786 ZNF844 ZNF891 ZNG1A ZNHIT3 ZSCAN30 ZWILCH ZYG11A
Column: JCMM-27-1947-s004.xlsx-gene_cluster-cluster1
Caption: package, with a total of 4005, 2925, and 102 yielded from each comparison (Data **S2**)  Data S2  Click here for additional data file

Paper: PMC10339098 (part 1 of 5)
